Paper: PMC13527548
Source: Rummagene, which extracts columns of genes from supplementary tables. Genes are given as human symbols even where the study used another organism, and not in the table's order.

Column: AGE-57-0-s001.xlsx-Table_S4-Unnamed_5
Genes (10): EXOC2 TRIM5 PHLDB3 MGARP CEP152 RHOBTB3 MRGPRF AFAP1 PPFIA4 ATP6V0C

Column: AGE-57-0-s001.xlsx-Table_S9-Unnamed_2
Genes (95): TTN MYOZ1 MDH1 SYNM IGFN1 ACTN2 TNNI1 ATP5F1B TNNC2 FLNC SRL ACTN3 TPM1 ATP2A2 GOT1 RYR1 CA3 PYGM FHL1 GAPDH PHKB ATP5F1A MYH1 PGM1 FGA ACTA1 MYH2 DMD HSPA8 MYL2 GOT2 ENO3 HBB ANXA6 PGK1 TF TPM3 LDB3 MYL1 ATP2A1 HSPB1 AK1 HSPA1A MYBPC2 TPM2 LMNA MDH2 AHNAK AMPD1 CKMT2 KLHL41 MYL11 PLEC CS HSP90AA1 TRIM72 CASQ1 TUBB4B MYOM1 LDHA ACO2 MYOM2 ALDOA GPD1 IDH2 PFKM TPI1 TNNC1 VIM ALB AGL TNNI2 GPI BIN1 ACTN1 PKM DES ALDOC NEB MB PGAM2 SLC25A4 PRDX1 MYOT CKM COL6A3 MYH7 MYBPC1 CRYAB ENO1 PDLIM3 TNNT3 H2BC21 VCL SCN2A

Column: AGE-57-0-s001.xlsx-Table_S9-Unnamed_7
Genes (95): RYR1 ENO3 MYL3 CKMT2 TPM2 H2BC21 MDH2 TNNI2 SCN2A ALDOC ANXA6 LDHA TPM1 TTN AK1 PGK1 COL6A3 LMNA PDLIM3 HSPA8 CKM MYH7 GOT2 AGL ACTN3 PFKM ACTN2 HSP90AA1 COL12A1 MYL2 ACTA1 ENO1 TF ATP5F1A ALB TRIM72 COL1A2 PGAM2 MB COL14A1 CA3 IDH2 MYL1 COL6A2 IGFN1 TPM3 MYOM2 NEB MYOT LDB3 GAPDH DES MYBPC2 COL6A1 TNNT3 FHL1 MYBPC1 MYH1 HSPB1 MYL11 DMD MYH2 PLEC SYNM SRL TNNC1 PYGM CRYAB HBB MYOM1 CASQ1 ATP5F1B MYOZ1 BIN1 AHSG TPI1 ATP2A1 GPI HSPA1A TNNC2 FGA ALDOA PGM1 FLNC AHNAK ATP2A2 PKM MYL6B ACO2 TUBB4B SLC25A4 DCN TNNI1 GPD1 SERPINA1

Column: AGE-57-0-s001.xlsx-Table_S10-Unnamed_2
Genes (160): CHADL ADAR ELANE FTH1 PYROXD2 SERPINA5 MRPL43 C7 LVRN HADH PCOLCE DAZAP1 KRT36 TRMT112 PTGFRN TNC MFAP2 CHRAC1 MYL6B ELN PLIN3 COQ8A BGN ECI1 NT5E COL14A1 SMC2 KCTD12 RBBP7 HNRNPC AGT ACTC1 NAMPT SLC35A4 KRT35 FMOD PDIA5 GLUL CD9 PSAT1 HNRNPA2B1 EMILIN3 KRT37 COL6A3 A1BG MBLAC1 COL1A2 THNSL2 UMPS GLIPR2 RCN3 TPM1 DPYSL3 DCPS THBS4 AHSG RAB1A PES1 KRT31 SNRPD2 PLIN1 KRT83 EFHD2 COMP SERPINA1 KRT33A CSTB COL1A1 MBP AFP CILP2 EPPK1 ACOT9 RNASE4 CASQ2 DDX5 NUCKS1 SLC2A4 HYI SESN1 CNN1 ACO1 NDRG1 MACROH2A2 CKB MPZ GMPPA KRT85 MYH8 MTREX PDXK XIRP2 URI1 GSTZ1 DCN ANKRD23 PTGR1 CLYBL MCM3 ADI1 SAA2 PTN D2HGDH COL6A2 GPX7 SCIN MYL4 KRT38 POLE4 OLFML1 SERPIND1 COL12A1 HGFAC CNDP2 KRT79 COL6A1 MYL3 PNPLA2 FBN2 POSTN ACADSB KRT86 H2BC12 EIF4EBP1 CLEC3B VNN1 MCM4 RIF1 THBS1 ITGB3 BSG DDX21 FREM2 KRT8 PCNA CPNE1 PDGFRB SERPINF1 AKAP12 LOX LIMS2 S100A10 CPS1 ANGPTL7 ACLY TMEM65 RRBP1 KERA PDK4 CD109 GSN MFGE8 FETUB LPIN1 PTGIS SERPING1 TF LDB3 ACADM IRF2BP1
